Paper: PMC8606536
Gene lists read by software from the paper's tables and supplementary files (Rummagene). Names were converted to human gene symbols, whatever the organism studied; row order is not kept.

Column: fmolb-08-732900.nxml--Markers
Caption: cells alone with a p-value < 0.05: CD4, CD105, CD40, CD146, CD44, and CD29 (**Table 5**)  Summary of significant values calculated through analysis of mean values of EVs derived from supernatant of BC cell lines and controls. MFI: mean fluorescent intensity; Ctr: control. Two independent experiments were performed and 3 cell lines were used (control groups, n = 3 and co-coltured groups, n = 3). Unpaired Student’s t test was used to perform the analysisCD4CD105CD40CD146CD44CD29
Genes (5): CD44, CD40, CD4, MCAM, ITGB1
